Paper: PMC9491670
Gene lists read by software from the paper's tables and supplementary files (Rummagene). Names were converted to human gene symbols, whatever the organism studied; row order is not kept.

Column: 13205_2022_Article_3363.nxml--Gene_symbol
Caption: EnhancerDB and HaploReg were employed to identify SNPs in the enhancers which unanimously identified **4**  SNPs in enhancers and their altered regulatory motifs with MAF > 0.1SLC2A1ADIPOQATG7CASP9DDIT3EGFREIF4EBP1ERBB2FXYD2GSK3BHK2HSP90AA1HSP90B1HTRA2IGF1RITGB1MAP1LC3BNOS2RPS6RPS6KB1SERPINB5SOD2SQSTM1STK11
Genes (48): H2AX, STK11, HTRA2, CASP3, HMOX1, BID, A2M, MTOR, ATG7, IGF1R, TNF, HSPA5, CASP9, IL1B, MAPK1, HSP90B1, HK2, BAX, DDIT3, SLC2A3, MAPK3, FXYD2, SOD2, PARP1, MAP1LC3B, ITGB1, HSP90AA1, NOS2, EGFR, KCNH2, BECN1, APP, SERPINB5, EIF4EBP1, MMP13, SLC2A2, MAP1LC3A, MMP9, ERBB2, SQSTM1, SLC2A1, RPS6, INS, RPS6KB1, GSK3B, TP53, XIAP, ADIPOQ

Column: 13205_2022_Article_3363.nxml--Gene_name
Genes (18): XIAP, DDIT3, A2M, RPS6, INS, IL1B, STK11, BECN1, PARP1, EIF4EBP1, SLC2A2, CASP3, MAPK3, ATG7, TP53, EGFR, CASP9, APP

Column: 13205_2022_Article_3363.nxml--Gene
Genes (24): NOS2, SLC2A1, ATG7, ADIPOQ, ERBB2, GSK3B, DDIT3, EIF4EBP1, RPS6KB1, MAP1LC3B, IGF1R, FXYD2, SQSTM1, STK11, CASP9, EGFR, HTRA2, HK2, HSP90B1, RPS6, SERPINB5, ITGB1, SOD2, HSP90AA1
